Paper: PMC10281040
Source: Rummagene, which extracts columns of genes from supplementary tables. Genes are given as human symbols even where the study used another organism, and not in the table's order.

Column: mmc1.pdf-1-Antibodies
Caption: Multimedia component 1
Genes (8): PECAM1, NDUFA2, ATP5F1C, NDUFS3, MRC1, GAPDH, OGDH, PYGB

Column: mmc1.pdf-2-Ensembl_ID; mmc1.pdf-2-Gene_symbol
Caption: Multimedia component 1
Genes (30): NNT, CACNA1G, TSC22D3, KLF15, SGK1, UGP2, CPXM2, HPCAL1, ENTPD4, TCIM, SEMA7A, HSPB7, HTATIP2, DUSP1, PIM3, KLF4, CASQ1, NFATC4, GCK, BDH1, MYL12B, RGCC, EFEMP1, S1PR1, SLC17A7, KCNA5, BCL2L1, ALDOB, MAP3K6, DDIT4

Column: mmc1.pdf-3-ENSG00000104888; mmc1.pdf-3-SLC17A7
Caption: Multimedia component 1
Genes (70): SCN4B, HADH, NNT, ILRUN, FHL1, KLF15, FLNC, CEBPB, FREM2, ACADM, RPL36, GAA, SMYD1, UBE2O, MLF1, KLF9, MMUT, PFKL, ZBTB16, HRC, RASSF3, NIPSNAP2, BDH1, CPXM2, ALDH4A1, ABRA, NDUFS6, TIMP3, JPH2, DUSP8, P2RY1, OGDH, CACNA1S, SCN4A, PER1, SLC25A4, NFE2L1, EGLN3, NPPA, EFNB3, TANK, TSC22D3, TIMP4, PPP1R3C, VWA8, HTATIP2, RGCC, SOCS2, STOM, MYOZ2, MYOT, MFN2, PIK3R1, SESN1, ALDOB, CHP1, SMG5, GCK, MYOM2, SYNPO2, APLP2, FABP3, PARM1, DUSP3, SEMA7A, C5orf24, NEDD8, IRS1, IGSF1, ACKR3

Column: mmc1.pdf-4-ENSG00000070159; mmc1.pdf-4-PTPN3
Caption: Multimedia component 1
Genes (73): RASL10B, SH2B3, NECTIN3, RAPGEF4, TEAD1, TNNT1, MAOB, SLC38A10, IRX5, FECH, RPL23, TRAK1, C17orf75, KLC2, BGN, EFEMP1, STC1, SEC24C, DCUN1D2, NR1D1, PTPRS, PER2, FBXO40, OPLAH, SSH2, SH2D3C, SLC25A6, ACOX1, SLC12A7, MMACHC, PRDX6, PIP4K2B, GRM1, PPARGC1A, COX7A2, SCN5A, PERM1, FITM2, WHRN, RPL28, HIPK1, C6orf89, GPBP1L1, ENTPD4, CASQ1, TSPAN9, ABTB2, KCNH2, PIM3, IRF2BP2, SPARC, TRIM55, ALPK3, MGRN1, SLC22A3, PLAAT3, RPLP2, FEZ1, IMPDH2, ZFP36, XIRP1, MAP3K6, KCNA4, XIRP2, SLC38A3, SUGT1, KCNA5, MGLL, SLC30A9, PRNP, HADHB, HSDL2, PLCB4

Column: mmc1.pdf-5-ENSG00000072163; mmc1.pdf-5-LIMS2
Caption: Multimedia component 1
Genes (70): RAPGEF1, HCN2, VDAC1, KCNJ11, HECW2, EXTL3, TBC1D20, PKIA, HINT1, GINS4, OPTN, KDR, TMPO, TMEM123, NDUFB11, TOM1L2, PRKD1, PDLIM5, MID1, AUP1, CCDC85C, NACA, CHD4, ACAT1, CELF2, HADHA, MAX, CLK1, NR2F2, PMPCA, S100PBP, ALDH1A2, ANGPT1, CAPN1, ACE, RPS6KA2, PLCD3, PDE4A, CCDC85B, OSBP2, CHD6, PRKAB2, KLHL41, AGAP2, ZDHHC14, MYL12B, TMEM38A, CREBBP, RTN4IP1, CIRBP, TCAP, CAD, CD74, CD36, PKM, ITPKB, ABCA2, GPC1, KCNJ14, INAFM2, TBC1D9B, EGLN1, MAP4, TRPV4, BAG3, RELN, WFS1, FGF1, EGR3, YBX3

Column: mmc1.pdf-6-ENSG00000118922; mmc1.pdf-6-KLF12
Caption: Multimedia component 1
Genes (68): ATIC, FGF18, SUCLG2, GNPAT, HSPB8, ATP6V0A1, GPD1, PHLDB1, PEX11B, TGFB2, PACSIN2, CSNK1E, NFIA, AP4S1, PPARGC1B, CEBPG, DOK7, TMOD1, SGK1, RAMP2, CDS1, RNF14, KANSL3, RAD21, SNRNP70, NKAIN1, DNAJC18, HMGCS2, EPPK1, RXRA, FBLN1, USP14, CCNL1, IVD, PGAP2, LNPEP, IGFBP5, MAPK1IP1L, CPT2, SKP1, ANKH, SGCG, ADD1, PKLR, ATP2A1, HDAC11, TBC1D16, RPL8, IER5, RAPGEF2, CCNG1, TTC7A, HSD17B10, SQSTM1, DCHS1, CREB3L1, PLBD2, FBXL14, S1PR1, FBXW5, KLHL21, CNTN5, TNFAIP1, CNTFR, PLCG1, SEMA6B, DTX2, LRRC10

Column: mmc1.pdf-7-ENSG00000091542; mmc1.pdf-7-ALKBH5
Caption: Multimedia component 1
Genes (71): SLC22A17, TPT1, PICALM, COL6A2, GYS1, ALDH1A1, TMEM25, NUDT3, GRAMD1B, NDUFA8, RPS15, METAP2, TM9SF4, HPCAL1, FAM78A, FITM1, ADORA1, BIRC6, PRDX4, KLHDC3, RAB11FIP5, TPCN1, RNF123, RHBDL1, CAND2, SRL, DNAJB4, NASP, FGF13, CDO1, GTPBP1, INPPL1, ATP5MC3, RAB5B, LMAN2L, AK3, CEBPD, CCDC80, COMT, DNAJB2, TNNI3, KLHL7, MRPL2, CDK6, NOTCH1, DLST, SULT1A2, ARMCX4, CDH22, SCN8A, RPL15, CD151, RPS20, NACC2, PLEC, CDH20, SLC35A5, ASB10, IRX3, MYL9, SLC25A11, SPRY2, SLC6A8, ARMCX3, PPT1, H3-3B, MAN2A2, RPL14, NFIC, ACOT2, GHR

Column: mmc1.pdf-8-ENSG00000147684; mmc1.pdf-8-NDUFB9
Caption: Multimedia component 1
Genes (28): COQ9, NEURL1, MRTFB, HBB, HLA-DQA2, ARHGEF10L, POTEI, XDH, FZD4, ARHGAP27, CPPED1, GNA12, IRAK1, TSPAN7, STRADB, CBX7, SNX18, MT2A, CAT, SYNPO2L, ACACB, RACK1, YBX1, RPS18, FBP2, RANBP1, TRPM7, FAM110B

Column: mmc1.pdf-9-ENSG00000196296; mmc1.pdf-9-ATP2A1
Caption: Multimedia component 1
Genes (51): PPP1R3C, IRS1, ACO2, SMYD1, OGDHL, ACOX1, DCUN1D2, KLHL21, NDUFS8, CS, CHP1, NDUFS6, RPS15, MAPKAPK2, RPSA, TRAK1, PRNP, COX7A2, MGLL, SMG5, JPH2, SLC25A13, ALDH4A1, MGRN1, GOT2, TGM2, PDLIM5, C5orf24, CD36, VAPA, MRPL2, PYGB, APLP2, GPC1, NIPSNAP2, RPS27L, GPD1, ATP5MC3, RNF128, TMOD1, RPL18A, TPT1, MMUT, GYS1, GLUL, MAP3K20, HRC, NDUFA8, PIP4K2B, FECH, GCK

Column: mmc1.pdf-10-ENSG00000136872; mmc1.pdf-10-ALDOB
Caption: Multimedia component 1
Genes (55): FAM120C, PDK4, ANXA11, GHR, SCARA5, NAXE, CFL2, CELF2, IVD, SGCG, ANAPC11, NDUFB11, LPGAT1, TNFAIP1, ALKBH5, RPS20, CDH13, DLST, RPS14, RPL36, DDIT4, GPBP1L1, SERPINH1, ATP5MC2, SLC17A7, MMD, PSME2, SRL, ASB8, TSPAN7, SEC23A, NDUFB7, TEAD1, CREBBP, ELOC, RPL23, MFN2, SEC24C, COPZ1, SRSF2, EGLN1, CRAT, ATP5MC1, CD47, OXCT1, RPLP2, GPT2, ABTB2, ANGPTL2, PGAP2, RPL28, ATP5MK, SLC40A1, SIDT2, PALLD

Column: mmc1.pdf-11-ENSG00000132763; mmc1.pdf-11-MMACHC
Caption: Multimedia component 1
Genes (60): CYCS, AK3, UBE2O, FHL1, PLEKHA1, EMP1, ESRRB, ABCA2, CLIC4, FGF1, USP5, TNNI3, AMD1, ACAA2, NIBAN2, MKNK2, S100PBP, DOK7, ANKH, HINT1, INAFM2, PERM1, RPL35, CAPN2, NFIB, TMEM182, PRXL2B, GUCD1, TBC1D9B, EFNB3, FAU, NNT, HSDL2, CNST, DNAJB5, MYO1C, FLOT2, MAEA, KLC2, NEDD8, ABHD5, RBM18, SEMA6D, UBA3, SYNPO2L, ILRUN, RAD21, SCN5A, LYPLA1, SERINC1, PIN4, CTSC, RPL14, MORF4L2, PC, LPL, CBFA2T2, CLCN7, OAT, SQSTM1

Column: mmc1.pdf-12-ENSG00000153179
Caption: Multimedia component 1
Genes (48): PPARGC1A, ZNF521, OTUD1, EGLN3, RAB2A, PLXNB2, MRPS30, GSTM5, CSNK1E, BMI1, COPS8, UBQLN4, BTBD7, IMPDH2, ATP1A4, UBE3B, TMEM38A, INKA2, BTG1, GNA12, FAM162A, TIMP3, AMFR, MAF, ENSA, GJA1, REPIN1, SRR, BANF1, SNN, AGPAT1, C12orf57, TANK, TCF4, CTBP1, PRDX4, CYP26B1, AKT2, CAT, HSPB8, PDAP1, VDAC1, APMAP, NR3C2, ATP2A2, CORIN, ACSS2, CHMP1A

Column: mmc1.pdf-12-RASSF3
Caption: Multimedia component 1
Genes (49): ENSA, NOMO2, GJA1, ZNF521, AMFR, OTUD1, CORIN, PRDX4, BTG1, COPS8, ATP1A4, PLXNB2, FAM162A, TIMP3, CAT, NR3C2, RAB2A, EGLN3, UBE3B, MAF, SNN, GSTM5, BTBD7, TANK, VDAC1, ACSS2, HSPB8, CYP26B1, MRPS30, IMPDH2, C12orf57, TMEM38A, INKA2, CSNK1E, AKT2, CTBP1, UBQLN4, AGPAT1, SRR, ATP2A2, REPIN1, PDAP1, TCF4, PPARGC1A, GNA12, CHMP1A, APMAP, BANF1, BMI1

Column: mmc1.pdf-13-ENSG00000166411; mmc1.pdf-13-IDH3A
Caption: Multimedia component 1
Genes (57): EPAS1, SNRPA, PEX11B, RPS5, MRFAP1, PDK2, PTPN3, ACADSB, CASKIN2, HADHA, DPEP1, DGAT2, HYOU1, KLHL7, PARM1, GTPBP1, NDRG2, ZC3H7B, DCAF11, CDK16, CPE, RTN4IP1, FITM2, NFS1, CYTH1, FNIP1, NDUFAB1, LNPEP, ATR, RPS19, DCUN1D5, GOT1, TMEM201, SUGT1, FBXL14, RPS18, ACE, FITM1, LPIN1, CASQ2, MYO9A, RPL8, NDUFA6, RAC1, RC3H2, CNGA3, ARHGAP21, RHOT2, SRSF11, SOCS2, ANP32B, EHD4, P4HB, EXOSC3, PIP4K2C, CAMK2D, AHCY

Column: mmc1.pdf-14-ENSG00000198258
Caption: Multimedia component 1
Genes (58): STAT1, RAP1B, SLAIN2, RAPGEF4, RBM38, FAM78A, TMEM256, ANK2, MARCHF6, DMAC2L, HADHB, NKIRAS2, NFE2L1, TCAIM, PANK1, RAF1, BAX, C5orf15, RPL35A, TRIM44, GLRX, TBC1D20, HADH, MRPL35, RPS4X, TSPAN9, H2AZ1, WFS1, PCSK6, NACA, MARCKS, PRUNE1, RPL15, ATP6AP1, PSMA1, CSDC2, ATG9A, GANAB, GPR27, RPL22L1, C19orf47, CPXM2, PACSIN2, FKBP10, QKI, IGIP, KLHL12, HSD17B8, RBM15B, DPYSL2, TEX261, DUSP3, ATP6V1F, BNIP3, GIT1, ENOX1, ZBTB47, ATP6V0A1

Column: mmc1.pdf-14-UBL5
Caption: Multimedia component 1
Genes (57): NFE2L1, TRIM44, PCSK6, IGIP, KLHL12, PACSIN2, STAT1, H2AZ1, HADH, ZBTB47, RPS4X, TSPAN9, ATG9A, RAP1B, C19orf47, SLAIN2, ATP6V0A1, ENOX1, FKBP10, DMAC2L, ATP6V1F, NACA, GANAB, HADHB, QKI, ANK2, TEX261, RPL22L1, PRUNE1, WFS1, RBM15B, CSDC2, TMEM256, DUSP3, ATP6AP1, DPYSL2, RAF1, NKIRAS2, RPL15, GPR27, RBM38, CPXM2, PSMA1, RPL35A, GIT1, MRPL35, BAX, MARCKS, C5orf15, HSD17B8, TCAIM, RAPGEF4, BNIP3, TBC1D20, PANK1, FAM78A, GLRX

Column: mmc1.pdf-15-ENSG00000132824; mmc1.pdf-15-SERINC3
Caption: Multimedia component 1
Genes (65): TERF2IP, HNRNPH3, PHLDB1, MYPN, PPP1R12A, COL6A2, UBE2N, PPP1R14B, AKT1, MAT2A, STAT5A, PRDX6, REEP1, RPL5, ALDH6A1, TAB1, CDC42EP3, RORC, PTGES3, C1orf21, PLAAT3, MRPS21, TMBIM6, ZDHHC14, PLPBP, ASB12, DESI2, MAFG, CPEB2, PSMD1, AUP1, PSKH1, VWA7, RPL12, QSOX1, CTDSP1, FTO, FLNC, RMDN3, NR3C1, ACKR3, SLC6A8, TRIM55, EMC3, PEX5, ABRA, MEF2C, DTX2, EI24, RNF123, CAMTA1, NPC1, ADD1, SMTN, NECAP1, HBS1L, CCNG1, UQCC5, EDF1, MYADM, NDUFS4, HMGCS2, SLC2A4, RAB5B, CAP1

Column: mmc1.pdf-16-ENSG00000146677; mmc1.pdf-16-AC004453_8
Caption: Multimedia component 1
Genes (21): PDHA1, HMGCS1, MZT1, NARF, UCHL5, LRRC59, XIRP1, EPN3, ACTN3, SUMO2, HLA-DQA1, MAGOHB, S100A4, WASL, RAMP3, CPT2, PRDX5, MRPS14, SYNPO, HIF1A, CHCHD7

Column: mmc1.pdf-17-ENSG00000133112; mmc1.pdf-17-TPT1
Caption: Multimedia component 1
Genes (43): SLC19A2, SCARA5, GLUL, ATP5MK, SMYD1, RPS24, FAM162A, CALM2, ESRRB, NDUFS8, MGRN1, ATP5MC3, VAPA, ACOX1, COX7A2, GPC1, GNA12, CD47, IRS1, TMOD1, MARCKS, CYCS, PYGB, KLHL21, ZBTB16, NDUFB11, MGLL, SLC6A6, PER1, GYS1, SQSTM1, ANGPTL2, MFN2, GHR, BTG1, NIPSNAP2, SIDT2, PIP4K2B, ENSA, PCSK6, TRAK1, CDH13, PSMA1

Column: mmc1.pdf-18-ENSG00000187446
Caption: Multimedia component 1
Genes (60): ECE1, C5orf15, RPL35A, RPS11, WDR12, C5orf24, STRN4, RAB12, ATP5MG, MRPS30, PRDX4, SH3KBP1, SIRPA, AQP1, ZNF521, CRY2, TGM2, SDHA, COX5A, RAI14, HBB, RHOBTB1, EIF2B4, RAN, MAPKAPK2, GCK, RAC1, FMNL3, CISH, NDUFB7, DCUN1D2, BSDC1, RPS18, RPS4X, ELOC, HSCB, HSPE1, RPL22L1, NDUFAB1, SMG5, RPS15, TUBA4A, SCN5A, MAP3K20, ARHGEF3, APLP2, NDUFS4, RRAD, GPT2, TP53INP2, RPSA, NDUFA12, STAT5A, ATP6V0A1, OGDHL, KBTBD3, HNRNPUL2, PPP1R14B, RPS20, CHCHD10

Column: mmc1.pdf-18-CHP1
Caption: Multimedia component 1
Genes (61): NDUFS4, STAT5A, RPS4X, GPT2, RAI14, RHOBTB1, NDUFAB1, TGM2, APLP2, RPS20, KBTBD3, RAC1, CISH, PPP1R14B, DCUN1D2, WDR12, RRAD, NDUFA12, TP53INP2, CRY2, ZNF521, ATP6V0A1, HNRNPUL2, C5orf15, RPS18, BSDC1, EIF2B4, MAP3K20, TUBA4A, MRPS30, ARHGEF3, HSCB, FMNL3, AQP1, RPL35A, RAN, RPL22L1, RPS11, OGDHL, HSPE1, NDUFB7, PRDX4, COX5A, GCK, CHCHD10, STRN4, RPSA2, MAPKAPK2, C5orf24, ECE1, HBB, ELOC, SIRPA, RPSA, RPS15, SMG5, ATP5MG, SH3KBP1, RAB12, SCN5A, SDHA

Column: mmc1.pdf-19-ENSG00000213619; mmc1.pdf-19-NDUFS3
Caption: Multimedia component 1
Genes (41): DNAJC19, NARF, EMP1, DCUN1D5, MIA2, ATP5F1C, RPS27L, MAN1C1, SLC25A3, UQCC5, PFDN6, RTRAF, CXCL5, HYOU1, NAXE, TUBA3D, GIT1, UBE2E3, CPXM2, PROX1, EIF3F, MAP3K6, VWA7, OGDH, INKA2, BAG1, PITPNB, C3, PFN2, NFE2L1, PSTK, C6orf136, DOK7, PI4KB, BTG2, DCAF8L2, NPLOC4, MYO1C, GPBP1L1, CHCHD1, GABARAPL1

Column: mmc1.pdf-20-Target
Caption: Multimedia component 1
Genes (15): PER1, OGDH, GNA12, SCN5A, GYS1, NDUFA1, NDUFS3, MFN2, ATP5F1C, ATP5MG, NDUFA2, SLC6A6, PYGB, NDUFAB1, ATP5MC3
